Paper: PMC6075033
Source: Rummagene, which extracts columns of genes from supplementary tables. Genes are given as human symbols even where the study used another organism, and not in the table's order.

Column: supp_gad.313932.118_Supplemental_Table_S2.xlsx-NoContams_2peps2ratios-geneSymbol; supp_gad.313932.118_Supplemental_Table_S2.xlsx-NoContams_2peps2ratios-geneSymbol_1
Caption: Supplemental Material
Genes (1471): ABHD12, ABI1, ABI2, ABLIM1, ABLIM3, ABRAXAS1, ACAA1, ACAD11, ACAT2, ACIN1, ACLY, ACOT8, ACP1, ACTB, ACTBL2, ACTC1, ACTG1, ACTL6B, ACTN1, ACTN4, ACTR10, ACTR1A, ACTR1B, ADAMTS1, ADAR, ADCY6, ADD1, ADD2, ADGRL2, ADSL, AFAP1, AFG3L2, AGAP1, AGAP2, AGAP3, AGO2, AGO3, AGPS, AGRN, AHCY, AHDC1, AHNAK2, AIMP1, AIMP2, AJM1, AKAP13, AKAP17A, AKAP8L, AKAP9, AKTIP, ALDOA, ALKBH5, AMER2, AMPD2, ANK2, ANK3, ANKRD24, ANO5, AP2A1, AP2A2, AP2B1, AP2M1, APC, APC2, APIP, APP, ARF1, ARGLU1, ARHGAP21, ARHGAP22, ARHGAP23, ARHGAP24, ARHGAP32, ARHGAP39, ARHGEF2, ARHGEF3, ARHGEF40, ARHGEF6, ARHGEF7, ARL4C, ARL6IP4, ARMCX1, ARMCX3, ARMCX4, ARPC4, ARVCF, ASB2, ASCC3, ASTN2, ASXL1, ASXL2, ASXL3, ATAD3A, ATAT1, ATG7, ATIC, ATP1A3, ATP2A2, ATP2B1, ATP2C1, ATP5F1A, ATP5F1B, ATP5F1C, ATP5ME, ATP5MF-PTCD1, ATP5MG, ATP5PD, ATP5PO, ATP6V0A1, ATP6V0D1, ATP6V1A, ATP6V1B2, ATP9A, ATXN2, ATXN2L, ATXN7L2, AURKAIP1, B4GALNT4, BABAM1, BABAM2, BAG1, BAG2, BAP1, BCAR1, BCAR3, BCAS2, BCLAF1, BCLAF3, BDP1, BEGAIN, BLTP1, BOLA2, BRCC3, BRSK1, BSN, BUD23, C12orf57, C19orf53, C1orf35, C2CD2L, C2CD4C, C9orf72, CACNA1E, CACNB1, CACNB4, CALM1, CAMK2B, CAMK2D, CAMK2G, CAMKV, CAMSAP1, CAMSAP2, CAMSAP3, CAMTA1, CAND1, CAPRIN1, CAPZA1, CAPZA2, CAPZB, CARMIL3, CASC3, CASK, CBARP, CBLL1, CBX3, CBX4, CBX6, CBX8, CCDC106, CCDC124, CCDC137, CCDC177, CCDC43, CCDC88A, CCP110, CCS, CCSAP, CCSER2, CCT2, CCT3, CCT4, CCT5, CCT6A, CCT7, CCT8, CDC37, CDC42BPA, CDC5L, CDH2, CDH6, CDK13, CDK17, CDK5, CDKL5, CELSR2, CELSR3, CENPV, CEP120, CEP131, CEP170, CEP170B, CEP350, CEP43, CEP57, CEP68, CEP97, CETN2, CFAP410, CFAP97, CFL1, CHAT, CHD3, CHD4, CHD5, CHTOP, CKAP4, CKAP5, CKB, CKMT1A, CLASP1, CLASP2, CLIC1, CLIP1, CLIP2, CLIP3, CLIP4, CLK1, CLK4, CLTC, CLTCL1, CMAS, CNKSR2, CNNM2, CNTNAP1, COMMD3-BMI1, COPA, COPG2, CORO1C, CORO2A, CORO2B, COX5B, CPEB2, CPSF1, CPSF2, CPSF3, CRKL, CRMP1, CSE1L, CSNK1D, CSNK1E, CSNK1G1, CSNK1G2, CSNK1G3, CSNK2A1, CTIF, CTNNA1, CTNNA2, CTNNB1, CTNND1, CTNND2, CTPS1, CYFIP2, CYTH1, CYTH2, DAB2IP, DACT2, DACT3, DAPK1, DARS1, DBN1, DCAF4, DCLK1, DCLK2, DCTN1, DCTN2, DCTN3, DCTN4, DCTN5, DCTN6, DCX, DDB1, DDX1, DDX17, DDX18, DDX28, DDX39B, DDX3X, DDX3Y, DDX41, DDX5, DDX50, DDX52, DDX54, DDX56, DDX6, DECR2, DGKI, DGKZ, DHX15, DHX30, DHX35, DHX36, DHX9, DLG1, DLG2, DLG3, DLG4, DLG5, DLGAP2, DLGAP3, DMRT3, DMTN, DMXL2, DNAJA1, DNAJB1, DNAJB5, DNAJC11, DNAJC9, DNAL4, DNTTIP1, DNTTIP2, DPM1, DPY30, DPYSL2, DPYSL3, DPYSL4, DST, DSTN, DTX1, DUSP11, DVL1, DYNC1H1, DYNLL1, DYNLRB1, EBF3, ECEL1, ECI2, EDC3, EDIL3, EEF1A2, EEF1D, EEF1G, EEF2, EEIG2, EFTUD2, EHD1, EHMT1, EHMT2, EID2B, EIF2B1, EIF2B3, EIF2B5, EIF2S1, EIF2S3B, EIF3A, EIF3B, EIF3D, EIF3E, EIF3F, EIF3G, EIF3I, EIF4A2, EIF4A3, EIF5A, ELAVL2, ELAVL3, ELAVL4, ELOA, ELOC, EMD, EML2, ENO1, EPB41, EPB41L3, EPB41L4B, EPB41L5, EPPK1, EPRS1, EPS15L1, ERC1, ERC2, ERCC1, ERCC3, ERCC4, ERCC5, ERCC6, ERH, ERLIN2, EWSR1, FAM117B, FAM120B, FAM161A, FAM193B, FAM76A, FARP1, FARP2, FARSA, FASN, FAT3, FAU, FBLL1, FBXO11, FBXO28, FBXO41, FGD5, FHDC1, FHOD3, FIP1L1, FIZ1, FKBP4, FKBP8, FLNB, FLOT1, FLOT2, FLYWCH1, FMNL2, FMR1, FN3K, FOXRED1, FRG1, FRMD4A, FRMD5, FRYL, FSCN1, FTSJ1, FTSJ3, FUS, FXR1, FXR2, FYN, FYTTD1, G3BP1, G3BP2, G6PD, GADD45GIP1, GALNT17, GANAB, GAP43, GAPDH, GART, GDAP1, GDI1, GIT1, GIT2, GLYR1, GNA12, GNAO1, GNAZ, GNB1, GNB2, GNL1, GNL2, GNL3, GNL3L, GOLGA2, GON4L, GPATCH1, GPATCH2, GPATCH2L, GPATCH4, GPBP1, GPC1, GPC2, GPRASP1, GPRASP2, GRAMD1A, GRIN1, GRIN2A, GRIN2B, GRWD1, GSK3B, GSTK1, GTF2B, GTPBP1, GTPBP2, GTPBP4, GTPBP6, H1-0, H1-10, H1-4, H1-5, H2AC18, H2AC4, H2AJ, H2AX, H2BC15, H3-3A, H4C1, HABP4, HACD3, HCFC1, HCN3, HDAC2, HDAC6, HERC2, HEXIM1, HEXIM2, HIC2, HINT1, HIVEP2, HK1, HMMR, HNRNPA1, HNRNPA2B1, HNRNPA3, HNRNPC, HNRNPD, HNRNPDL, HNRNPF, HNRNPH1, HNRNPH2, HNRNPH3, HNRNPK, HNRNPL, HNRNPLL, HNRNPM, HNRNPR, HNRNPU, HNRNPUL1, HNRNPUL2, HOMER2, HOOK3, HOXA4, HOXA5, HOXA7, HOXB4, HOXB5, HOXB6, HOXB8, HOXC4, HOXC5, HOXD3, HOXD4, HP1BP3, HPX, HSD17B12, HSD17B4, HSDL2, HSP90AA1, HSP90AB1, HSP90B1, HSPA12A, HSPA1A, HSPA4, HSPA5, HSPA8, HSPA9, HSPD1, HTRA1, HUNK, IARS1, IDH2, IFI16, IGF2BP1, IGF2BP2, IGF2BP3, IK, IKZF2, IKZF4, ILF3, ILK, IMMT, IMP3, IMP4, INA, INTS6, IPO7, IQSEC1, IQSEC2, JAK1, JAKMIP1, JAKMIP2, JAKMIP3, JPH3, JRK, JUP, KARS1, KAT2A, KCNQ2, KCNT1, KCTD16, KDM4B, KHDRBS1, KHDRBS3, KIAA1217, KIDINS220, KIF1B, KIF21B, KIF26A, KIF26B, KIF2A, KIF5A, KIF5B, KIF5C, KIF7, KIFC3, KLC1, KLC2, KLC4, KLF12, KLF16, KLHL29, KNDC1, KPNA2, KPNB1, KRT1, KRT10, KRT14, KRT16, KRT2, KRT5, KRT6A, KRT7, KRT72, KRT8, KRT9, KSR1, KSR2, L1CAM, L3MBTL3, LACTB, LARP1, LARP4, LARP4B, LARS1, LAS1L, LDHA, LGALS3BP, LIG3, LIMA1, LIN7A, LIN7C, LLGL1, LMNB1, LMTK3, LONP2, LONRF2, LPIN1, LRCH2, LRRC40, LRRC47, LRRC49, LRRC59, LSG1, LSM11, LSM12, LSM14B, LZTS1, LZTS2, LZTS3, MACF1, MACIR, MACO1, MACROH2A1, MACROH2A2, MAGED2, MAGEE1, MAGEH1, MAGOH, MAP1A, MAP1B, MAP1LC3A, MAP2, MAP3K12, MAP4, MAP4K4, MAP6, MAP7, MAP7D1, MAP7D2, MAP9, MAPK8IP1, MAPK8IP2, MAPK8IP3, MAPRE1, MAPRE3, MARK1, MARK2, MARK3, MARK4, MAST1, MAST2, MAST3, MAST4, MATCAP1, MATR3, MAZ, MBD1, MBD5, MCF2L, MCF2L2, MDC1, METTL13, METTL17, MEX3A, MGST3, MICOS13, MIDEAS, MIDN, MIF, MINAR1, MINK1, MIOS, MLF2, MOGS, MORF4L1, MORF4L2, MPG, MPHOSPH10, MPP2, MPP3, MPP7, MPRIP, MRM3, MRPL12, MRPL14, MRPL15, MRPL16, MRPL17, MRPL21, MRPL22, MRPL23, MRPL24, MRPL30, MRPL33, MRPL4, MRPL41, MRPL47, MRPL50, MRPL57, MRPL58, MRPS11, MRPS12, MRPS15, MRPS2, MRPS21, MRPS23, MRPS26, MRPS28, MRPS30, MRPS34, MRPS7, MRPS9, MSANTD3, MSI2, MSL1, MSL3, MTCH1, MTCH2, MTCL1, MTCL2, MTCL3, MTFR1L, MTHFD1, MTMR1, MTMR2, MTPAP, MTUS2, MVB12B, MVP, MYCBP, MYCBP2, MYEF2, MYH10, MYH11, MYH9, MYO1B, MYO5A, MYO5B, MYO7A, MYO9A, MYO9B, N4BP2, N4BP3, NACAD, NAP1L1, NAP1L4, NAT10, NAV1, NAV2, NCAN, NCKAP1, NCOA5, NDEL1, NDUFA11, NDUFA9, NDUFS2, NDUFS7, NEDD9, NEFH, NEFL, NEFM, NEK1, NES, NEURL4, NFX1, NHS, NHSL3, NID1, NIFK, NIPSNAP1, NMT1, NOC4L, NOL12, NOL6, NOL9, NOM1, NONO, NOP14, NOP16, NOP53, NOP9, NOSIP, NPHP4, NPIPA7, NPM1, NRGN, NSD2, NSF, NSMF, NSUN2, NSUN4, NSUN5, NTHL1, NUDT12, NUDT19, NUFIP2, NUMA1, NUMBL, NXF1, NYAP1, OBSCN, OBSL1, OGT, OSBPL6, OSBPL7, OTUD4, PA2G4, PABPC1, PABPC1L, PABPC4, PABPN1, PAK1, PANX2, PARD3, PARD6A, PARP1, PARS2, PATZ1, PCBP1, PCBP2, PCBP3, PCDHA1, PCDHA10, PCDHA2, PCDHA4, PCDHB11, PCDHB13, PCDHB14, PCDHB15, PCDHB16, PCDHB2, PCDHB3, PCDHB5, PCDHB8, PCDHB9, PCDHGA1, PCDHGA11, PCDHGB2, PCDHGB4, PCDHGB6, PCDHGB7, PCDHGC3, PCDHGC4, PCGF2, PCLO, PCM1, PCMT1, PCYT1A, PDCD4, PDCD6IP, PDE4DIP, PDE6H, PDIA3, PDZD11, PDZD2, PDZD4, PDZD7, PEG10, PELP1, PES1, PFKP, PFN1, PGAM1, PGAM5, PGAP1, PGK1, PHB1, PHB2, PHC1, PHC2, PHC3, PHF1, PHF14, PHF8, PHGDH, PHLDB1, PHRF1, PIP5KL1, PITPNM2, PJA2, PKM, PKP2, PKP4, PLCD3, PLCH2, PLEC, PLEKHA5, PLEKHA6, PLEKHA7, PLEKHH1, PLEKHH3, PLEKHO1, PLPPR3, PLRG1, PLXNA1, PNMA3, PNMA8B, PNN, PNPLA6, PNPLA8, POLDIP3, POLR2A, POLR2B, POLR2C, POLR2J, POLR2L, POLRMT, POTEF, POTEJ, PPA1, PPFIA1, PPFIA2, PPFIA3, PPFIA4, PPFIBP1, PPIA, PPIG, PPIL1, PPIP5K2, PPM1E, PPP1CA, PPP1CB, PPP1CC, PPP1R12C, PPP1R18, PPP1R9A, PPP1R9B, PPP2CA, PPP2R1A, PPP2R2A, PPP2R2B, PPP2R2D, PPP2R5B, PPP2R5E, PRDX1, PRDX2, PRDX5, PREB, PRICKLE2, PRKAA1, PRKACA, PRKACB, PRKAR2A, PRKAR2B, PRKCI, PRKRA, PRPF19, PRPF31, PRPF8, PRPH, PRRC2A, PRRC2B, PRRC2C, PSD, PSIP1, PSMC1, PSMC2, PSMC3, PSMC4, PSMC5, PSMC6, PSMD1, PSMD11, PSMD12, PSMD14, PSMD2, PSMD3, PSMD6, PSRC1, PTBP3, PTDSS1, PTGR3, PTPMT1, PTPRS, PTPRU, PTRH1, PUM2, PURB, PURG, PXDN, PYGL, RAB10, RAB11FIP2, RAB11FIP5, RAB1A, RAB3B, RAB4B, RAB6A, RAB8A, RAC1, RACK1, RAE1, RAI1, RAI14, RALGPS1, RAN, RAPGEF4, RARS1, RASAL2, RBBP4, RBFA, RBM14, RBM15B, RBM27, RBM33, RBM39, RBM6, RBM7, RBMX, RC3H2, RCN2, REXO1, RGS7BP, RICTOR, RIF1, RIMBP2, RIMBP3B, RIMS1, RIMS2, RIMS3, RING1, RIOK2, RIOX1, RITA1, RND2, RNF169, RNF2, RNF220, RNF25, RNF41, RNMT, RNPS1, RP9, RPGRIP1L, RPL10, RPL10A, RPL11, RPL12, RPL13, RPL13A, RPL14, RPL15, RPL17, RPL18, RPL18A, RPL19, RPL21, RPL23, RPL23A, RPL24, RPL26, RPL26L1, RPL27A, RPL28, RPL29, RPL3, RPL30, RPL31, RPL32, RPL34, RPL35, RPL35A, RPL36, RPL36A, RPL36AL, RPL37A, RPL38, RPL39, RPL4, RPL6, RPL7, RPL7A, RPL7L1, RPL8, RPL9, RPLP0, RPLP1, RPLP2, RPS10, RPS11, RPS12, RPS13, RPS14, RPS15, RPS15A, RPS16, RPS17, RPS18, RPS19, RPS19BP1, RPS2, RPS20, RPS21, RPS23, RPS24, RPS25, RPS26, RPS27A, RPS27L, RPS28, RPS29, RPS3, RPS3A, RPS4X, RPS4Y1, RPS5, RPS6, RPS6KA2, RPS7, RPS8, RPS9, RPSA, RPUSD3, RRP1, RRP12, RRP1B, RRP7A, RSBN1, RSPO2, RTCB, RTL6, RTRAF, RUNDC3B, RUVBL1, RUVBL2, RYR2, RYR3, SAFB, SAFB2, SAMD1, SAP18, SART1, SBF1, SBF2, SCAI, SCAMP3, SCAPER, SCCPDH, SCMH1, SCML4, SCP2, SCRIB, SDAD1, SDCBP, SEH1L, SELENOH, SENP3, SERBP1, SESTD1, SETD5, SF1, SF3B1, SF3B2, SF3B3, SFPQ, SFXN1, SFXN3, SGF29, SGPL1, SH2B1, SH2D3C, SHANK3, SHB, SHFL, SHISA6, SIMC1, SIPA1L1, SIPA1L2, SIPA1L3, SKI, SLC25A1, SLC25A11, SLC25A12, SLC25A13, SLC25A22, SLC25A3, SLC25A4, SLC25A5, SLC25A6, SLC4A7, SLC4A8, SLC7A14, SLIRP, SLIT1, SLIT2, SLTM, SLX4, SLX9, SMARCA4, SMC3, SMCR8, SMG6, SMOC2, SNAPIN, SNPH, SNRNP200, SNRPD3, SNRPE, SNW1, SON, SORBS1, SORBS2, SPAG9, SPATA13, SPATS2, SPATS2L, SPEG, SPHK2, SPICE1, SPIRE1, SPOCK2, SPOUT1, SPTAN1, SPTB, SPTBN1, SPTBN2, SPTBN4, SRCIN1, SRGAP2, SRPK2, SRSF3, SRSF7, SSBP1, STARD13, STAU1, STAU2, STIP1, STMN2, STOML2, STOX2, STT3B, STXBP1, SUGP2, SULT4A1, SUN2, SUPT20H, SUPT3H, SUPT7L, SVIL, SYBU, SYDE1, SYN1, SYNCRIP, SYNE1, SYNE2, SYNGAP1, SYNM, SYT11, SYT4, SYTL2, TADA1, TADA2B, TAF10, TAF15, TAF5L, TAF6L, TAF9, TAGLN2, TANC2, TAOK2, TARDBP, TBC1D30, TCAF2, TCF20, TCF25, TCP1, TDRD3, TENM3, TFAM, THAP11, THOC1, THOC2, THOC3, THOC5, THOC6, THOC7, THRAP3, TJP1, TLN1, TMA16, TMCC1, TMCC2, TMEM198, TMOD2, TMTC4, TNIK, TNPO1, TNRC6B, TNS1, TOP3B, TP53INP2, TP53RK, TPGS1, TPI1, TPR, TRA2B, TRIM2, TRIM21, TRIM28, TRIM3, TRIM46, TRIOBP, TRIP12, TRMT10C, TRMT112, TRMT2A, TRRAP, TSG101, TSPOAP1, TSPYL2, TSPYL5, TSR1, TSR3, TTBK1, TTBK2, TTC9, TTN, TUBA1A, TUBA1B, TUBA4A, TUBB, TUBB2A, TUBB2B, TUBB3, TUBB4A, TUBB4B, TUBB6, TUBB8, TUFM, UBA1, UBA2, UBA5, UBA52, UBAP2L, UBR3, UCHL1, UIMC1, UNC119, UNC13A, UNC13B, UNC13C, UPF1, UPF2, UPF3B, UQCRC2, USP10, USP21, USP31, USP43, USP5, USP7, USP9X, USP9Y, UTP11, UTP14A, UTP3, VANGL2, VAPA, VARS1, VAT1, VCAN, VCP, VDAC2, VGF, VIM, VIRMA, VPS28, VPS37D, VPS4A, WBP11, WDR18, WDR33, WDR37, WDR41, WDR47, WDR59, WDR7, WIZ, WTAP, WWP2, XPNPEP1, XRCC5, XRCC6, XRN2, YBX1, YME1L1, YWHAB, YWHAE, YWHAG, YWHAH, YWHAQ, YWHAZ, ZBTB10, ZBTB21, ZBTB34, ZBTB37, ZBTB40, ZBTB46, ZBTB7A, ZBTB9, ZC2HC1A, ZC3H13, ZC3HAV1, ZCCHC17, ZCCHC3, ZEB2, ZFP91, ZKSCAN1, ZMYND8, ZNF148, ZNF197, ZNF219, ZNF24, ZNF276, ZNF281, ZNF316, ZNF318, ZNF329, ZNF34, ZNF444, ZNF451, ZNF462, ZNF512, ZNF512B, ZNF521, ZNF532, ZNF536, ZNF580, ZNF592, ZNF593, ZNF627, ZNF629, ZNF672, ZNF687, ZNF706, ZNF740, ZNF768, ZNF787, ZNHIT6, ZSCAN21

Column: supp_gad.313932.118_Supplemental_Table_S1.xlsx-ALL_Expts_2peps2ratios-geneSymbol
Caption: Supplemental Material
Genes (1676): AAK1, AAMDC, AARS1, AASS, AATF, ABCF1, ABCF2, ABI2, ABLIM1, ABRAXAS1, ACIN1, ACLY, ACP1, ACTA1, ACTB, ACTBL2, ACTG1, ACTL6A, ACTR10, ACTR1A, ADAMTS19, ADAMTS7, ADAR, ADGRA3, AEN, AFDN, AFG2A, AGAP1, AGO1, AGO2, AGO3, AGPS, AGRN, AHCTF1, AKAP1, AKAP17A, AKAP8, AKAP8L, AKAP9, ALDH18A1, ALKBH5, ALMS1, ALYREF, ANAPC1, ANAPC7, ANGPTL2, ANK3, ANKHD1, ANKZF1, ANLN, ANOS1, AP1B1, AP1M2, AP2A1, AP2A2, AP2B1, AP2M1, AP2S1, APIP, AQR, ARGLU1, ARHGAP21, ARHGAP23, ARHGAP32, ARHGAP39, ARHGEF2, ARHGEF40, ARHGEF6, ARHGEF7, ARID2, ARMCX1, ARMCX3, ARVCF, ASCC2, ASCC3, ASF1B, ASPM, ASXL2, ATAD3A, ATAD3B, ATP1A1, ATP1A4, ATP5F1A, ATP5F1B, ATP5F1C, ATP5MF, ATP5MF-PTCD1, ATP5PO, ATXN2, ATXN2L, AURKA, AURKAIP1, AURKB, AURKC, AXIN1, BABAM1, BABAM2, BAG2, BAIAP2, BAIAP2L1, BAP1, BARD1, BBS4, BCAR1, BCAR3, BCAS2, BCLAF1, BCLAF3, BEND3, BIRC5, BLM, BMP2K, BNC2, BOP1, BRCA1, BRCC3, BRD1, BRPF3, BTBD10, BTF3, BUB1B, BUB3, BUD23, BUD31, BYSL, C17orf75, C19orf47, C19orf53, C1orf174, C1orf35, C6orf132, C9orf72, CAAP1, CACTIN, CAD, CALM1, CAMK2G, CAMSAP1, CAMSAP2, CAMSAP3, CAPN6, CAPRIN1, CAPZA1, CAPZA2, CAPZB, CARMIL1, CARNMT1, CASC3, CBFA2T2, CBLL1, CBX2, CBX3, CBX5, CC2D1A, CCAR1, CCAR2, CCDC12, CCDC124, CCDC137, CCDC138, CCDC14, CCDC177, CCDC34, CCDC59, CCDC61, CCDC77, CCDC8, CCDC86, CCDC88A, CCDC9, CCSER2, CCT2, CCT3, CCT4, CCT5, CCT6A, CCT7, CCT8, CDC20, CDC23, CDC27, CDC40, CDC5L, CDC6, CDCA2, CDCA8, CDH1, CDH3, CDK1, CDK11B, CDK13, CDK17, CDK18, CDK2, CDK5RAP1, CDK5RAP2, CEBPZ, CECR2, CENPE, CENPU, CENPV, CEP131, CEP152, CEP170, CEP170B, CEP350, CEP43, CEP55, CEP72, CEP85L, CFAP410, CFAP97, CFL1, CGN, CGNL1, CHD2, CHD4, CHD7, CHERP, CHTOP, CIT, CKAP4, CKAP5, CKB, CLASP1, CLASP2, CLIC1, CLINT1, CLK1, CLK3, CLK4, CLTA, CLTB, CLTC, CLU, CLUH, CMAS, CNBP, CNN2, CNOT12, CNP, COIL, COL18A1, COL26A1, COPA, CORO1C, CORO2A, COX5B, CPSF1, CPSF2, CPSF3, CPSF4, CPSF7, CRKL, CRNKL1, CSDE1, CSNK1A1, CSNK1D, CSNK1E, CSNK1G1, CSNK1G3, CSPP1, CSRP2, CSTF1, CSTF2, CSTF2T, CSTF3, CTBP2, CTNNA1, CTNNB1, CTNND1, CTPS1, CUL1, CUL7, CWC15, CWC22, CYFIP1, CYTH2, DAB2IP, DAXX, DAZAP1, DBN1, DCAF13, DCAF4, DCAF7, DCTN1, DCTN2, DCTN3, DCTN4, DCTN5, DCTPP1, DDB1, DDX1, DDX10, DDX17, DDX18, DDX20, DDX21, DDX23, DDX27, DDX28, DDX39B, DDX3X, DDX3Y, DDX41, DDX47, DDX49, DDX5, DDX50, DDX51, DDX52, DDX54, DDX6, DEPDC1, DEPDC1B, DGCR8, DGKZ, DHX15, DHX16, DHX30, DHX35, DHX36, DHX37, DHX57, DHX8, DHX9, DIMT1, DKC1, DLG3, DLG5, DMAP1, DNA2, DNAAF10, DNAH6, DNAJA1, DNAJA2, DNAJA3, DNAJB1, DNAJB5, DNAJB6, DNAJC13, DNAJC14, DNAJC9, DNMT3A, DNMT3B, DNTTIP1, DNTTIP2, DOCK6, DPM1, DPPA4, DPY30, DPYSL2, DPYSL3, DSG2, DSP, DST, DUSP11, DYNC1H1, DYNC2I1, DYNLL1, DYRK1A, E4F1, ECT2, EDC3, EDC4, EEF1D, EEF1G, EEF2, EFS, EFTUD2, EHMT1, EHMT2, EIF2AK2, EIF2B1, EIF2B3, EIF2S1, EIF2S2, EIF2S3, EIF3A, EIF3B, EIF3CL, EIF3D, EIF3E, EIF3F, EIF3G, EIF3H, EIF3I, EIF3L, EIF3M, EIF4A1, EIF4A2, EIF4A3, EIF4E, EIF4ENIF1, EIF4G1, EIF4G2, EIF4G3, EIF5A, EIF5B, ELAVL1, ELAVL2, ELOA, ELOC, EMD, EME1, ENO1, EP300, EP400, EPB41L4B, EPB41L5, EPPK1, ERAL1, ERBB2, ERBIN, ERC1, ERC2, ERCC1, ERCC2, ERCC3, ERCC4, ERCC5, ERCC6, ERH, ERLIN1, ERLIN2, ESRP1, ESRP2, ESS2, ETV3, EWSR1, EXD2, EZH2, FADS2, FAF1, FAM111B, FAM117B, FAM120A, FAM120B, FAM120C, FAM193B, FAM91A1, FARSA, FASN, FAU, FBL, FBXL6, FBXO11, FBXW8, FCF1, FGF2, FGFBP3, FHDC1, FHOD1, FHOD3, FIP1L1, FIZ1, FKBP4, FKBP8, FLNA, FLNB, FLOT1, FLOT2, FMNL2, FMNL3, FMR1, FOXRED1, FRAS1, FRG1, FRMD4A, FRYL, FTSJ1, FTSJ3, FUBP3, FUS, FXR1, FXR2, FYTTD1, G3BP1, G3BP2, GADD45GIP1, GAK, GAPDH, GART, GFPT1, GFPT2, GIGYF1, GIGYF2, GIT1, GIT2, GJA1, GLG1, GLYR1, GMPS, GNAI2, GNL1, GNL2, GNL3, GNL3L, GOLGA2, GPATCH1, GPATCH2, GPATCH2L, GPATCH4, GPBP1, GPC4, GPN1, GPRASP2, GRAMD1A, GRB7, GRHL2, GRIP1, GRN, GRWD1, GSK3B, GSPT1, GSPT2, GTF2H1, GTF2H2C, GTF2H4, GTF2I, GTF3C1, GTF3C3, GTF3C4, GTPBP1, GTPBP2, GTPBP4, GTPBP6, GTSE1, GULP1, H1-10, H1-2, H1-3, H1-4, H1-5, H2AC18, H2AC6, H2AZ1, H2BC11, H2BC12, H3-3A, H3-7, H3C15, H4C1, HADHA, HADHB, HAPLN3, HAUS1, HAUS4, HBS1L, HCFC1, HDAC1, HDAC2, HDAC3, HDAC6, HELLS, HELZ, HERC2, HERC5, HEXIM1, HIC2, HIGD1A, HIP1, HMMR, HNRNPA0, HNRNPA1, HNRNPA2B1, HNRNPA3, HNRNPAB, HNRNPC, HNRNPD, HNRNPDL, HNRNPF, HNRNPH1, HNRNPH2, HNRNPH3, HNRNPK, HNRNPL, HNRNPLL, HNRNPM, HNRNPR, HNRNPU, HNRNPUL1, HNRNPUL2, HOMER1, HOMER3, HSD17B12, HSP90AA1, HSP90AB1, HSP90B1, HSPA1A, HSPA2, HSPA4, HSPA5, HSPA8, HSPA9, HSPD1, HSPH1, HTRA1, ICE1, IGF2BP1, IGF2BP2, IGF2BP3, IK, IKZF5, ILF2, ILF3, IMMT, IMP3, IMP4, INAVA, INCENP, ING5, INTS6, IPO7, IQGAP1, IQSEC1, IQSEC2, ISY1, IWS1, JADE1, JADE3, JARID2, JPH1, JUP, KANK1, KANSL1, KANSL3, KAT7, KATNA1, KATNAL1, KDM1A, KDM2B, KEAP1, KHDRBS1, KHDRBS3, KHSRP, KIAA1217, KIF14, KIF18A, KIF18B, KIF1A, KIF1B, KIF1C, KIF20A, KIF20B, KIF21B, KIF22, KIF23, KIF2A, KIF2C, KIF4A, KIF5A, KIF5B, KIF5C, KIF7, KIFC1, KIFC3, KLC1, KLF16, KLF3, KLHDC7A, KLHL12, KLHL7, KMT2C, KNSTRN, KPNA2, KPNB1, KSR1, L1TD1, L3MBTL3, LAMA5, LAMB2, LARP1, LARP1B, LARP4, LARP4B, LARS1, LAS1L, LATS2, LBR, LEMD3, LENG8, LIG3, LIMK2, LIN28A, LIN28B, LLGL1, LLGL2, LMO7, LRPPRC, LRRC1, LRRC47, LRRC59, LSG1, LSM12, LSM14A, LSM14B, LSM4, LSM5, LSM7, LSR, LTV1, LUZP1, LZTS2, MACF1, MAGED1, MAGED2, MAGI1, MAGOH, MAP1A, MAP1B, MAP1S, MAP3K20, MAP4, MAP4K4, MAP7, MAP7D1, MAP7D3, MAPKAP1, MARK1, MARK2, MARK3, MARK4, MAST2, MAST3, MATR3, MAZ, MBD3, MCM2, MCM3, MCM4, MCM5, MCM6, MCM7, MCM8, MCMBP, MCRIP1, MCRIP2, MDK, MDN1, MEAF6, MED10, MED11, MED14, MED15, MED17, MED19, MED21, MED23, MED24, MED26, MED4, MELK, MEPCE, METTL13, METTL17, MEX3A, MIB1, MICU1, MIDEAS, MIOS, MIPOL1, MKI67, MKRN1, MLLT11, MOGS, MORC1, MORF4L1, MORF4L2, MOV10, MPG, MPHOSPH10, MPHOSPH9, MPRIP, MRFAP1, MRM3, MRPL10, MRPL11, MRPL14, MRPL15, MRPL16, MRPL17, MRPL22, MRPL39, MRPL4, MRPL44, MRPL47, MRPL50, MRPL51, MRPL57, MRPS12, MRPS2, MRPS23, MRPS26, MRPS27, MRPS28, MRPS30, MRPS34, MRPS7, MRPS9, MSH2, MSI1, MSI2, MSL1, MSN, MTA1, MTA2, MTA3, MTBP, MTCL1, MTCL2, MTF2, MTHFD1, MTMR1, MTMR2, MTPAP, MTREX, MUS81, MYBBP1A, MYCBP, MYEF2, MYH10, MYH9, MYL6B, MYO10, MYO18A, MYO1B, MYO1E, MYO9A, MYO9B, N4BP2, N4BP3, NAA40, NACA, NAP1L1, NAP1L4, NAT10, NAV1, NAV2, NCBP1, NCBP2, NCBP3, NCKAP1, NCOA5, NCOR1, NCOR2, NDE1, NDEL1, NDUFS2, NEDD9, NES, NET1, NEURL4, NFATC2, NFATC2IP, NFX1, NGDN, NHS, NHSL3, NID1, NIFK, NINL, NKAP, NKTR, NOA1, NOB1, NOC3L, NOC4L, NOL10, NOL12, NOL6, NOL7, NOL9, NOLC1, NOM1, NONO, NOP14, NOP16, NOP53, NOP56, NOP58, NOP9, NOSIP, NPHP4, NPM1, NSD1, NSD2, NSUN2, NSUN5, NTHL1, NTPCR, NUCLEOLIN, NUDT21, NUFIP1, NUFIP2, NUMA1, NUMB, NUMBL, NUP107, NUP133, NUP153, NUP160, NUP214, NUP50, NUP88, NUP98, NUSAP1, NXF1, NYNRIN, OBSL1, OFD1, OGT, OLA1, OLFML3, OPA1, ORC1, ORC3, OSBPL3, OSBPL8, OTUD4, PABPC1, PABPC1L, PABPC4, PABPC5, PABPN1, PAICS, PAK1, PAK3, PAK4, PAN3, PARD3, PARD6B, PARD6G, PARK7, PARP1, PARP2, PATZ1, PAWR, PBRM1, PCBP1, PCBP2, PCGF2, PCM1, PCMT1, PCNA, PCYT1A, PDCD2L, PDCD4, PDE6H, PDIA3, PDZD11, PDZD4, PELO, PELP1, PES1, PFN1, PFN2, PGAM1, PGAM5, PGD, PGK1, PHC1, PHF3, PHF5A, PHF6, PHF8, PHGDH, PHKA2, PHKB, PHKG2, PHLDB2, PHRF1, PIBF1, PIF1, PIH1D1, PIK3C2A, PIMREG, PKM, PKN2, PKN3, PKP2, PKP3, PKP4, PLA2G3, PLCB3, PLCD3, PLCH1, PLEC, PLEKHA1, PLEKHA5, PLEKHA6, PLEKHA7, PLEKHO1, PLK1, PLRG1, PML, PNKP, PNN, PNO1, PNPLA6, POLDIP3, POLR2A, POLR2B, POLR2C, POLR2D, POLR2E, POLR2F, POLR2H, POLR2J, POLR2L, POLR3A, POLRMT, POM121, PPA1, PPFIA1, PPFIBP1, PPHLN1, PPIA, PPIG, PPIL1, PPIL2, PPP1CA, PPP1CB, PPP1CC, PPP1R12A, PPP1R9A, PPP2CA, PPP2R1A, PPP2R1B, PPP2R2A, PPP2R2B, PPP2R3C, PPP2R5E, PRC1, PRDM14, PRDX1, PRDX2, PRDX4, PREB, PRICKLE1, PRKAR2A, PRKAR2B, PRKCI, PRKCZ, PRKD2, PRKDC, PRKRA, PRMT1, PRMT5, PRP4K, PRPF19, PRPF3, PRPF31, PRPF38A, PRPF40A, PRPF6, PRPF8, PRR11, PRRC2A, PRRC2B, PRRC2C, PSIP1, PSMA2, PSMC1, PSMC2, PSMC3, PSMC5, PSMD14, PSMD2, PSMD3, PSPC1, PSRC1, PTBP1, PTBP2, PTBP3, PTOV1, PTPN13, PTPN14, PTPRF, PTRH1, PUF60, PUM1, PUM2, PWP1, PXDN, PXDNL, PXN, QPCTL, R3HDM1, RAB11FIP5, RACGAP1, RACK1, RAI14, RALY, RAMAC, RAN, RANBP1, RANBP2, RANGAP1, RAPGEF2, RAPGEF6, RARS1, RASAL2, RASAL3, RBBP4, RBBP6, RBBP7, RBFA, RBFOX2, RBM14, RBM15, RBM15B, RBM17, RBM22, RBM23, RBM25, RBM26, RBM27, RBM33, RBM39, RBM42, RBM47, RBM4B, RBM6, RBM7, RBM8A, RBMS1, RBMX, RBMXL1, RBPMS, RBPMS2, RCC1, RCC1L, RCC2, RCN2, RCOR2, RECQL4, RECQL5, REPIN1, REPS1, RFC1, RFC2, RFC3, RFC4, RGPD3, RGS12, RHBDF1, RHBDF2, RICTOR, RIF1, RING1, RIOK2, RIOX1, RITA1, RMI1, RNF138, RNF169, RNF2, RNF220, RNF41, RNGTT, RNMT, RNPS1, RPAP1, RPAP2, RPGRIP1L, RPL10, RPL10A, RPL11, RPL12, RPL13, RPL13A, RPL14, RPL15, RPL17, RPL18, RPL18A, RPL19, RPL21, RPL22, RPL22L1, RPL23, RPL23A, RPL24, RPL26, RPL26L1, RPL27, RPL27A, RPL28, RPL29, RPL3, RPL30, RPL31, RPL32, RPL34, RPL35, RPL35A, RPL36, RPL36A, RPL36AL, RPL37, RPL37A, RPL38, RPL39, RPL4, RPL5, RPL6, RPL7, RPL7A, RPL7L1, RPL8, RPL9, RPLP0, RPN1, RPP30, RPS10, RPS11, RPS12, RPS13, RPS14, RPS15, RPS15A, RPS16, RPS17, RPS18, RPS19, RPS2, RPS20, RPS21, RPS23, RPS24, RPS25, RPS26, RPS27, RPS27A, RPS28, RPS29, RPS3, RPS3A, RPS4X, RPS4Y1, RPS5, RPS6, RPS7, RPS8, RPS9, RPSA, RPUSD3, RRBP1, RRP1, RRP12, RRP1B, RRP36, RRP7A, RRS1, RSL1D1, RTCB, RTKN, RTRAF, RUNX1T1, RUVBL1, RUVBL2, SACK1B, SACK1D, SACK1F, SAFB, SAFB2, SALL2, SALL4, SAMD1, SAP18, SAP30BP, SARNP, SART1, SART3, SBF1, SBF2, SCAF1, SCAF11, SCRIB, SDAD1, SEC13, SEC16A, SEC23A, SEC61B, SECISBP2, SEH1L, SELENOH, SEMA4C, SENP2, SENP3, SERBP1, SET, SETD2, SETSIP, SF1, SF3A1, SF3A2, SF3A3, SF3B1, SF3B2, SF3B3, SF3B4, SF3B6, SFPQ, SFRP1, SFSWAP, SGPL1, SH2D3A, SH2D3C, SH3BP4, SHANK2, SHFL, SHPRH, SHROOM3, SIMC1, SINHCAF, SIPA1L1, SIPA1L3, SKA2, SKA3, SKP1, SLC25A1, SLC25A11, SLC25A13, SLC25A3, SLC25A4, SLC25A5, SLC25A6, SLIRP, SLTM, SLX4, SLX4IP, SLX9, SMARCA4, SMARCA5, SMARCC1, SMARCC2, SMC2, SMC6, SMCR8, SMG6, SMN1, SMNDC1, SMU1, SNAPC4, SND1, SNRNP200, SNRNP40, SNRPA1, SNRPB, SNRPB2, SNRPD1, SNRPD2, SNRPD3, SNRPE, SNU13, SNW1, SON, SORBS2, SOX2, SPAG5, SPATA13, SPATS2, SPATS2L, SPECC1L, SPICE1, SPOP, SPOUT1, SPTAN1, SQSTM1, SRBD1, SREK1IP1, SRGAP2, SRP14, SRP9, SRPK1, SRPK2, SRRM1, SRRM2, SRRT, SRSF1, SRSF10, SRSF2, SRSF3, SRSF4, SRSF5, SRSF6, SRSF7, SRSF9, SSB, STAU1, STAU2, STK3, STK35, STK4, STOML2, STON2, STRAP, STRBP, STRN3, STXBP4, SUN1, SUN2, SUPT5H, SYDE1, SYNCRIP, SYNE1, SYNE2, SYT6, TAF1, TAF15, TAF6L, TAF7, TAGLN2, TAOK2, TARBP2, TARDBP, TASOR, TASOR2, TBC1D1, TBC1D31, TBC1D4, TCEA1, TCERG1, TCF25, TCP1, TDRD3, TEAD2, TECR, TEDC1, TEDC2, TERF1, TEX10, TEX9, TFAM, TFCP2, TFE3, THAP11, THBS1, THBS2, THOC1, THOC2, THOC3, THOC5, THOC6, THOC7, THRAP3, THUMPD3, THYN1, TIAM1, TICRR, TJP1, TJP2, TJP3, TLN1, TMA16, TMPO, TMTC3, TNIP2, TNKS, TNKS2, TNRC6A, TNRC6B, TOE1, TOP1, TOP2A, TOP3A, TOP3B, TOPORS, TP53INP2, TPI1, TPP2, TPR, TRA2A, TRA2B, TRAF4, TRAP1, TRIM2, TRIM21, TRIM22, TRIM25, TRIM27, TRIM28, TRIM3, TRIM46, TRIM71, TRIOBP, TRIP12, TRMT112, TRMT1L, TRPT1, TRRAP, TSLIG3A, TSLIG3B, TSPYL5, TSR1, TSR2, TSR3, TTN, TUBA1A, TUBA1B, TUBA1C, TUBB, TUBB2A, TUBB2B, TUBB3, TUBB4B, TUBB6, TUBB8, TUFM, TWNK, TXN, U2AF1, U2SURP, UACA, UBA1, UBA5, UBA52, UBAP2, UBAP2L, UBE4B, UBR5, UBTF, UIMC1, UPF1, UPF2, UPF3A, UPF3B, UQCRC2, URI1, USP10, USP21, USP42, USP43, USP54, USP7, USP9X, UTP11, UTP14A, UTP18, UTP3, UTRN, VANGL2, VAPA, VAPB, VCAN, VCP, VDAC2, VIM, VIRMA, VRTN, VWA8, WBP11, WDR11, WDR18, WDR24, WDR33, WDR41, WDR46, WDR5, WDR59, WDR6, WDR62, WDR70, WDR75, WEE1, WIZ, WTAP, WWC3, WWP2, WWTR1, XAB2, XPO1, XRCC1, XRCC5, XRCC6, XRN2, YBX1, YBX2, YBX3, YEATS2, YES1, YLPM1, YME1L1, YTHDC1, YTHDC2, YTHDF1, YTHDF2, YTHDF3, YWHAB, YWHAE, YWHAG, YWHAH, YWHAQ, YWHAZ, YY1AP1, ZBTB10, ZBTB2, ZBTB21, ZBTB34, ZBTB46, ZC2HC1A, ZC3H10, ZC3H11A, ZC3H13, ZC3H14, ZC3H15, ZC3H18, ZC3H3, ZC3H4, ZC3H7A, ZC3HAV1, ZC4H2, ZCCHC17, ZCCHC3, ZCCHC8, ZFP36L1, ZFP36L2, ZFP91, ZGPAT, ZIC2, ZKSCAN7, ZMYM3, ZMYM4, ZMYND8, ZNF106, ZNF134, ZNF160, ZNF217, ZNF219, ZNF22, ZNF24, ZNF256, ZNF281, ZNF292, ZNF300, ZNF316, ZNF318, ZNF326, ZNF398, ZNF408, ZNF419, ZNF423, ZNF444, ZNF451, ZNF460, ZNF462, ZNF483, ZNF512, ZNF512B, ZNF521, ZNF532, ZNF567, ZNF580, ZNF587, ZNF589, ZNF592, ZNF593, ZNF598, ZNF638, ZNF639, ZNF646, ZNF687, ZNF696, ZNF746, ZNF749, ZNF787, ZNF8, ZNHIT6, ZRANB3, ZSCAN10, ZSCAN2, ZSCAN20, ZSCAN29, ZZZ3
